Paper: PMC4503410
Gene lists read by software from the paper's tables and supplementary files (Rummagene). Names were converted to human gene symbols, whatever the organism studied; row order is not kept.

Column: supp_2.4.e129_N2_wGRS_Supplementary_data_revised.docx-0-Gene
Caption: Data Supplement
Genes (57): AGBL2, AHI1, ANKRD55, BACH2, CBLB, CD40, CD58, CD69, CD86, CDH3, CENPO, CLEC16A, CXCR5, DDAH1, DKKL1, ELMO1, EOMES, EPS15L1, EVI5, FCRL1, FOXP1, GALC, IFI30, IL2RA, INAVA, IQCB1, IQGAP1, JAZF1, MALT1, MAPK1, MERTK, MLANA, MMEL1, NDFIP1, PHGDH, PITPNM2, PLEKHG5, PXT1, RGS14, SLAMF7, SLC2A4RG, SLC44A2, SLC9A8, SP140, STAT3, STAT4, TET2, TIMMDC1, TNFRSF1A, TRAF3, TYMP, VCAM1, VMP1, WWOX, ZBTB46, ZFP36L1, ZMIZ1
